Source: Rummagene, which extracts columns of genes from supplementary tables. Genes are given as human symbols even where the study used another organism, and not in the table's order.

Genes (6): CAPN9, ERAP2, IL32, MYBPH, RAB6B, SEC14L6
Column: v1.xml-Table_4-Gene_title

Genes (6): CAPN9, ERAP2, IL32, MOCS1, MYBPH, RAB6B
Column: v1.xml-Table_5-Genes

Paper: PMC8846553
